Paper: PMC5135102
Source: Rummagene, which extracts columns of genes from supplementary tables. Genes are given as human symbols even where the study used another organism, and not in the table's order.

Column: pone.0167517.s002.docx-0-Gene_Symbol_Canis_familiaris
Caption: CDV-Ond infected DH82 cells. 6 out of 32 unique canine gene symbols (Table 4; **S2 Table**)  32 manually selected literature based genes, known to be involved in epithelial-mesenchymal transition (EMT) and mesenchymal-epithelial transition (MET).(DOCX)  Click here for additional data file
Genes (31): CDH1, CDH2, CLDN1, TGFBR2, SMAD3, CDH11, CTNNB1, OCLN, HGF, NET1, CD44, APC2, ZEB1, TCF4, CD34, VIM, EZH2, TWIST1, SNAI2, SNAI1, LEF1, TJP1, CDH12, GRHL2, TWIST2, APC, TRPS1, NTN1, DES, ZEB2, SYP
